Paper: PMC6194189
Gene lists read by software from the paper's tables and supplementary files (Rummagene). Names were converted to human gene symbols, whatever the organism studied; row order is not kept.

Column: fonc-08-00450.nxml--Targeted_hub_genes
Caption: transcription factor binding data generated by the ENCODE project consortium (www.encodeproject.org), we identified the E**2**  Experimentally validated targets (among BCa hub genes previously identified by WGCNA) of hub miRNAs recently identified in BCa (21)CENPFFBN1HERC2KIF2CKIF4AUBE2IPTPRJCDCA8MMP11BRD2CDC25BCOL3A1COL5A2CEP55PURATRAK1DCAF8PRC1CENPA
Genes (19): BRD2, CDC25B, CDCA8, CENPA, CENPF, CEP55, COL3A1, COL5A2, DCAF8, FBN1, HERC2, KIF2C, KIF4A, MMP11, PRC1, PTPRJ, PURA, TRAK1, UBE2I
